Paper: PMC9178538
Source: Rummagene, which extracts columns of genes from supplementary tables. Genes are given as human symbols even where the study used another organism, and not in the table's order.

Column: 41598_2022_13548_MOESM5_ESM.docx-0-Biomarker
Caption: between participants with normal and low ASM, and these are presented in Additional Table **4**  Supplementary Information 5
Genes (43): PDCD1LG2, IGFBP7, SELE, LEP, IL6, NOTCH3, IL1R1, TNFRSF1B, CHI3L1, ALCAM, TIMP4, MPO, IL1R2, CTSD, MEPE, MMP3, TRRAP, TNFRSF1A, GDF15, FGF21, ANPEP, ICAM2, CTRC, SLAMF7, SPON2, CD163, EPHB4, TNFRSF10B, PRELP, TNFRSF11B, TNFRSF10A, TNFSF13B, PRSS8, ADM, LTBR, DCN, PLAUR, GRN, CTSZ, TNFRSF11A, KITLG, TFF3, IL4R

Column: 41598_2022_13548_MOESM7_ESM.docx-0-Biomarker
Caption: the total sample, Table 5 (n = 42 models for men only), and Table **6**  Supplementary Information 7
Genes (35): FGF21, IL1R2, SELE, TNFRSF1B, PRELP, IL6, ADM, TRRAP, MEPE, TNFRSF11B, SPON2, SLAMF7, PLAUR, TNFSF13B, MMP3, CTSZ, TIMP4, GDF15, PDCD1LG2, PRSS8, ICAM2, TNFRSF10B, CHI3L1, LEP, TFF3, KITLG, NOTCH3, CTSD, ALCAM, CD163, IL4R, IL1R1, TNFRSF10A, ANPEP, GRN

Column: 41598_2022_13548_MOESM9_ESM.docx-0-Biomarker; 41598_2022_13548_MOESM4_ESM.docx-0-Biomarker; 41598_2022_13548_MOESM2_ESM.docx-0-Abbreviation
Caption: Supplementary Information 9
Genes (144): SORT1, CSTB, IL1R2, ICAM2, COL1A1, MERTK, IL6R, SELE, HSPG2, VSIG2, CHI3L1, SFTPD, CCL24, AXL, IGFBP7, EPHB4, BOC, XCL1, AGRP, TNFRSF10A, SOD2, EGFR, LTBR, LEP, SERPINA12, GDF15, PRTN3, TFF3, CXCL16, IL18, CD93, ADAMTS13, CASP3, PDCD1LG2, CXCL1, ANPEP, IGFBP1, TRRAP, DKK1, TFPI, FAS, SELPLG, ITGB2, VEGFD, TF, TGM2, CCL16, PRELP, MMP3, FABP2, SELP, REN, IL1R1, FGF21, CA5A, STK4, PECAM1, DLK1, TNFRSF11A, GRN, THBS2, TEK, IL16, TNFRSF1B, CCL17, ANGPT1, NOTCH3, ALCAM, PCSK9, TNFRSF11B, TIMP4, KITLG, IL17RA, CTSL, TNFRSF1A, PRSS8, CD163, PLAUR, HMOX1, CD4, RETN, CTSZ, MEPE, SPP1, PGF, TNFSF13B, IL36R, HAO1, DECR1, AMBP, SPON2, HAVCR1, AZU1, MMP7, PGLYRP1, SRC, MARCO, CTRC, TREML2, IDUA, CHIT1, PTX3, DCN, KLK6, IL6, IL27, SLAMF7, ACE2, CD84, IL17D, CCL2, MMP9, PI3, CNTN1, CCL15, IKBKG, MMP2, TNFRSF10B, GP6, CCL3, RARRES2, LPL, PAPPA, TNFRSF13B, SCGB3A2, IL4R, PARP1, ITGB1BP2, CPA1, CEACAM8, CD40LG, CTSD, CPB1, MPO, GLO1, FABP4, TNFRSF10C, CDH5, PRSS27, TNFRSF14, PON3, THPO, MMP12, ADM

Column: 41598_2022_13548_MOESM6_ESM.docx-0-Biomarker
Caption: presented in Additional Table 4 (n = 39 models for the total sample), Table **5**  Supplementary Information 6
Genes (31): TNFRSF10A, CA5A, LEP, DLK1, ACE2, PRSS8, IL36R, CD93, TNFRSF11B, IGFBP1, RARRES2, CDH5, FGF21, IL4R, HSPG2, FABP4, HAO1, PAPPA, TIMP4, REN, CPB1, GDF15, CPA1, IL27, STK4, MMP12, CTSD, VEGFD, CHI3L1, PTX3, SLAMF7

Column: 41598_2022_13548_MOESM8_ESM.docx-0-Biomarker
Caption: the total sample (Fig. 5a). These included biomarkers related to the inflammatory response (ST2, IL-2**7**)  Supplementary Information 8
Genes (6): TNFRSF1A, LEP, CD163, TNFRSF1B, IL6, CTRC

Column: 41598_2022_13548_MOESM11_ESM.docx-0-Biomarker
Caption: contrast, of the five biomarkers that were significant in the men only (Additional Table **10**)  Supplementary Information 11
Genes (5): GDF15, TIMP4, IGFBP1, MMP7, IL27
